Paper: PMC11179872
Source: Rummagene, which extracts columns of genes from supplementary tables. Genes are given as human symbols even where the study used another organism, and not in the table's order.

Column: JAH3-13-e032577-s001.xlsx-Annotation-Gene_Symbol
Genes (1459): AACS, ABCA7, ABCA8, ABCG1, ABHD2, ABI3, ABI3BP, ABLIM2, ABLIM3, ABRA, ABTB3, ACE, ACER2, ACKR3, ACSL4, ACSL5, ACTA2, ACTB, ACTG2, ACTN1, ACTN4, ACVR1B, ACVRL1, ADA, ADAM12, ADAM15, ADAM8, ADAMTS1, ADAMTS2, ADAMTS4, ADAMTS5, ADAMTS8, ADAMTS9, ADCY4, ADCY7, ADCYAP1R1, ADGRA2, ADGRE5, ADGRF5, ADGRG1, ADGRG6, ADGRL4, ADORA2A, ADRA1B, ADSS2, AEBP1, AEN, AGAP2, AGPAT4, AHR, AIF1, AJUBA, AKAP12, AKNA, AKR1B10, AKT3, ALCAM, ALDH18A1, ALDH1A2, ALOX5, ALOX5AP, ALOXE3, AMPD2, ANGPT2, ANGPTL4, ANKRD2, ANKRD33B, ANKRD44, ANO1, ANO6, ANPEP, ANXA1, ANXA2, ANXA3, ANXA7, APBB1IP, APLNR, APOBR, APOE, APOLD1, AQP1, AQP9, ARAP3, ARC, ARF6, ARFGAP3, ARG1, ARHGAP17, ARHGAP25, ARHGAP29, ARHGAP31, ARHGAP45, ARHGAP9, ARHGEF15, ARHGEF25, ARHGEF3, ARID5A, ARID5B, ARL17A, ARL4D, ARL6IP1, ARMCX6, ARPC1B, ARPC3, ARPC5, ARRDC1, ASB10, ASNS, ASS1, ATF3, ATF4, ATL3, ATM, ATP10A, ATP10D, ATP2A3, ATP2B2, ATP2B4, ATP8B1, ATP8B2, ATP8B4, AVIL, AVPR1A, AXL, AZIN2, B3GNT2, B4GALT1, B4GALT5, BAALC, BACE2, BACH1, BAIAP2, BASP1, BAZ1A, BBS4, BBS5, BBX, BCAR1, BCL10, BCL2L1, BCL3, BCL6, BCL6B, BCR, BDKRB2, BDNF, BEAN1, BGN, BID, BIN1, BIN2, BIRC3, BLTP3B, BMAL1, BMP2, BMP4, BMP6, BST1, BST2, BTG1, BTG2, BTG3, C11orf42, C11orf96, C19orf81, C1GALT1, C1QA, C1QB, C1QC, C1QTNF1, C1QTNF9B, C1R, C1orf115, C1orf216, C21orf91, C2CD5, C3, C4B, C5AR2, CA4, CA5B, CACNG4, CACNG6, CADM3, CALCRL, CALD1, CAP1, CAPG, CARD10, CARNS1, CARS1, CASP3, CASP8, CASS4, CAV1, CAV2, CBLB, CBX6, CCDC69, CCDC71L, CCDC77, CCDC80, CCDC85A, CCDC88B, CCDC88C, CCL13, CCL2, CCL24, CCL4, CCN1, CCN2, CCND2, CCNJL, CCNL1, CD163, CD200, CD200R1, CD248, CD274, CD2AP, CD300LD, CD300LG, CD33, CD34, CD37, CD38, CD44, CD48, CD53, CD55, CD68, CD83, CD9, CD93, CDC14A, CDC14B, CDC42EP4, CDC45, CDH11, CDH20, CDH23, CDH5, CDK17, CDKN1A, CDO1, CDR2, CEACAM1, CEBPB, CEBPD, CEMIP2, CEP164, CERS4, CFB, CFH, CFL1, CFLAR, CFP, CH25H, CHAC1, CHD3, CHI3L1, CHST1, CHST11, CILP, CITED2, CITED4, CKAP4, CLCN2, CLEC10A, CLEC14A, CLEC1A, CLEC4D, CLEC4E, CLEC7A, CLIC1, CLIP2, CLIP3, CMIP, CMKLR1, CMTM3, CMTM6, CMTM7, CNKSR3, CNN2, CNN3, CNOT12, CNST, COL12A1, COL14A1, COL15A1, COL16A1, COL18A1, COL1A1, COL1A2, COL3A1, COL4A1, COL5A1, COL5A2, COL5A3, COL6A1, COL6A2, COL6A3, COL8A1, CORO1A, CORO2B, COTL1, CPEB4, CPNE2, CPNE8, CREB3L1, CREB5, CRELD2, CRIP1, CRISPLD2, CRYBG1, CSF1, CSF1R, CSF2RB, CSF3R, CSGALNACT1, CSGALNACT2, CSPG4, CSRNP1, CSRP1, CSRP3, CTSS, CTSV, CTSZ, CTTNBP2NL, CUX2, CX3CL1, CXCL11, CXCL12, CXCL16, CXCL2, CXCL6, CXCL9, CXCR2, CYBA, CYFIP1, CYP4B1, CYP4F2, CYTH3, CYTH4, CYYR1, DAB2, DAPK2, DBN1, DBP, DCAF12, DCAKD, DCHS1, DCN, DDN, DDR2, DDX21, DENND2A, DENND3, DGAT2, DGKH, DIAPH1, DLGAP4, DLL1, DLL4, DMP1, DNAJA1, DNAJB1, DNAJB5, DOCK10, DOCK11, DOCK3, DOCK6, DOCK9, DOK2, DOT1L, DPP4, DPT, DRAM1, DSE, DUSP18, DUSP19, DUSP2, DUSP26, DUSP5, DUSP6, DUSP8, EAF1, EBF1, EBF3, ECE1, ECHDC3, ECSCR, EDEM1, EDN1, EDNRB, EEIG2, EFHD1, EFHD2, EFNA1, EFNB2, EGFL7, EGR1, EGR2, EGR3, EHD2, EIF1AX, EIF4A1, EIF4EBP1, EIF6, ELF1, ELK3, ELMO1, ELN, ELOVL1, ELOVL5, EMCN, EML4, EMP1, EMP3, ENAH, ENC1, ENG, ENPEP, ENPP3, ENTPD1, ENTREP1, EPB41L2, EPB41L4A, EPHA2, EPS8, ERG, ERN1, ERRFI1, ESAM, ESM1, ESR1, ETS1, ETS2, ETV1, ETV5, EVA1A, EXO5, EXT1, F11R, F13A1, F2R, F2RL1, F2RL2, F5, F8, FABP4, FAM107A, FAM107B, FAM117B, FAM217B, FAM43A, FAM78A, FAM81A, FAM8A1, FAM91A1, FARP1, FAS, FASN, FAT4, FBLN1, FBLN2, FBLN5, FBN1, FBXO34, FCER1G, FCER2, FCGR2B, FCGRT, FERMT3, FES, FGD3, FGD5, FGF2, FGFR1, FGL2, FGR, FHAD1, FJX1, FKBP10, FKBP5, FLI1, FLNA, FLNB, FLNC, FLT4, FMN1, FMNL1, FMNL3, FMO2, FN1, FNBP1L, FNDC1, FNIP2, FOS, FOSB, FOSL1, FOSL2, FOXO6, FOXRED2, FOXS1, FPGS, FRAT2, FRMD4A, FRMD4B, FSCN1, FST, FSTL1, FSTL3, FXYD2, FXYD5, FYB1, GABARAPL1, GADD45A, GADD45B, GADD45G, GADL1, GAL3ST3, GAR1, GARRE1, GAS7, GATA2, GBP2, GCC2, GCH1, GCLC, GCNT2, GDA, GEM, GFPT2, GGTA1, GIMAP1-GIMAP5, GIMAP4, GIMAP6, GIMAP8, GJA4, GJA5, GLB1L2, GLDN, GLIPR1, GLIPR2, GLRX, GLTP, GLUL, GMDS, GMIP, GNAI3, GNG11, GNG2, GPAT3, GPIHBP1, GPR35, GPR4, GPR63, GPRC5A, GPRC5D, GPSM3, GPX3, GPX8, GRAMD4, GSN, GUCY1B1, H3-3A, HAMP, HAS1, HAVCR2, HBA1, HBEGF, HCK, HCLS1, HCN4, HDAC7, HEATR1, HELZ2, HERC6, HIC1, HID1, HLA-DMA, HLA-DQA1, HLA-DQB1, HLA-DRA, HLA-DRB5, HLA-E, HLX, HMGCR, HMOX1, HOMER3, HPSE, HRCT1, HS3ST1, HSF2, HSP90AA1, HSP90B1, HSPA12B, HSPA5, HSPB1, HSPH1, HTRA3, ICAM1, ICAM2, ICOSLG, ID1, ID3, IDI1, IER2, IER3, IER5, IER5L, IFI27, IFIT1, IFIT2, IFIT3, IFITM10, IFITM2, IFITM3, IFRD1, IGDCC4, IGF1, IGF2, IGF2BP2, IGFBP3, IGFBP4, IGFBP7, IGSF6, IKZF1, IL10RA, IL17RA, IL18RAP, IL1A, IL1B, IL1R1, IL1RAP, IL1RN, IL23A, IL2RG, IL33, IL4R, IL6, INHBA, INHBB, INPP5D, INPP5J, IPPK, IQGAP1, IRAG2, IRAK2, IRF1, IRF5, IRF8, IRGM, IRX4, ISYNA1, ITGA4, ITGA5, ITGA6, ITGA8, ITGAM, ITGAX, ITGB1, ITGB2, ITGB3, ITGB7, ITM2A, ITPKB, ITPKC, ITPR2, ITPRID2, ITPRIP, ITPRIPL1, ITPRIPL2, JAG1, JAK2, JAML, JUN, JUND, KANK1, KANK2, KANK3, KBTBD11, KCNA3, KCNA7, KCNJ12, KCNJ14, KCNJ8, KCNN2, KCNS3, KCTD12, KDR, KIAA0513, KIAA1217, KIAA1671, KIF21B, KITLG, KLF16, KLF2, KLF4, KLF5, KLF6, KLHL2, KLHL20, KLHL23, KLHL31, KLHL40, KLHL41, KLHL6, KY, LAMA5, LAMC1, LASP1, LBH, LCN2, LCP1, LCP2, LDLR, LDLRAD3, LFNG, LIF, LILRA6, LILRB3, LILRB4, LIMA1, LIMD2, LIPE, LITAF, LMCD1, LMNB1, LMO2, LNX1, LOX, LOXL1, LOXL2, LPCAT1, LPCAT2, LRG1, LRP1, LRP8, LRRC25, LRRC32, LRRC3B, LRRC4B, LRRC8C, LSM10, LSP1, LTB, LTBP1, LTBP4, LUM, LY6E, LY6H, LYN, LYSMD4, LYZ, MAFB, MAFF, MALL, MAMDC2, MAML2, MAN2B1, MAP1B, MAP3K5, MAP3K6, MAP3K7CL, MAP3K8, MARCHF3, MARCKS, MBOAT1, MCAM, MCC, MCEMP1, MCF2L, MCL1, MDFIC, MED15, MEFV, MERTK, MEST, MET, MFAP4, MGP, MIDN, MKX, MMP14, MMP15, MMP2, MMP25, MMP3, MMP8, MMP9, MMRN2, MNDA, MOB1A, MOB3A, MOV10, MPEG1, MPPED2, MPZL1, MRTFA, MS4A6A, MSLN, MSR1, MSX1, MT2A, MTHFD1L, MTHFD2, MTMR12, MUSTN1, MXD1, MXRA8, MYC, MYCT1, MYD88, MYH7, MYH9, MYLIP, MYLK4, MYO5A, MYOF, MYOT, MYRIP, NAB2, NACC2, NADK, NAV1, NBEAL2, NCAPG2, NCF2, NCF4, NCKAP1L, NCOA7, NDRG1, NDUFA10, NECAP2, NECTIN3, NES, NFAM1, NFATC2, NFIL3, NFIX, NFKBIA, NFKBIE, NFKBIZ, NFYA, NGF, NHERF1, NHERF2, NHLRC1, NIBAN1, NIBAN2, NID1, NID2, NIP7, NIPA1, NKD2, NLRP1, NLRP3, NOCT, NOD1, NOD2, NOP58, NOPCHAP1, NOS1AP, NOS2, NOS3, NOTCH1, NOTCH2, NOTCH3, NOTCH4, NOX4, NPDC1, NPPA, NPPB, NPR1, NR1D1, NR2F2, NR4A1, NR4A3, NRARP, NRF1, NRG1, NRM, NRP2, NRROS, NT5M, NTMT2, NTN4, NTNG2, NUAK2, NUCB2, NUDT12, NUMBL, OAF, OAS3, OASL, OGFRL1, OLR1, ORAI1, ORAI2, OSCAR, OSGIN1, OSM, OTUD1, P2RX7, P2RY13, P2RY6, P4HA1, PALM, PALM2AKAP2, PAPSS2, PAQR8, PARD6B, PARP14, PARVG, PAWR, PCARE, PCDH1, PCDH12, PCDH18, PCOLCE2, PCSK5, PDCD11, PDE1A, PDE4B, PDE7B, PDGFB, PDGFRA, PDGFRB, PDIA4, PDK3, PDK4, PDLIM2, PDLIM3, PDPN, PDZK1, PEAR1, PECAM1, PERM1, PEX11A, PF4, PFKFB3, PGF, PGGHG, PGLYRP1, PGM2, PHACTR1, PHLDA3, PICALM, PIEZO1, PIK3CD, PIK3R5, PILRB, PIM1, PIM3, PIWIL2, PKD2, PKHD1L1, PLA1A, PLA2G2A, PLA2G4A, PLA2G7, PLAAT1, PLAGL1, PLAT, PLAU, PLCB1, PLCG2, PLD2, PLD4, PLEK, PLEKHG1, PLEKHG3, PLEKHG5, PLEKHG6, PLEKHO2, PLK2, PLK3, PLOD2, PLTP, PLVAP, PLXNA2, PLXND1, PMAIP1, PMEPA1, PMP22, PNP, PNPLA3, PODXL, POLR1G, POLR3F, POSTN, PPAN, PPARG, PPFIA4, PPP1R9B, PPRC1, PRAG1, PRC1, PRDM1, PRELID2, PRELP, PREX2, PRG4, PRICKLE2, PRKCH, PRKD2, PRMT2IP, PROCR, PROM1, PROX1, PRR13, PRRG4, PSD4, PSMB8, PSTPIP1, PTAFR, PTBP1, PTBP3, PTGDS, PTGER2, PTGER4, PTGS2, PTK2B, PTMA, PTN, PTPN1, PTPN12, PTPN2, PTPN6, PTPN9, PTPRB, PTPRC, PTPRE, PTPRF, PTPRG, PTPRJ, PTPRN, PTPRO, PTX3, PXDC1, PXDN, PXYLP1, PYGL, PYGO1, R3HCC1L, RAB1B, RAB30, RAB31, RAB3A, RAB44, RAB7B, RAB8A, RAB8B, RAC2, RAI14, RALB, RALGDS, RALGPS2, RAP1B, RAPGEF3, RAPGEF5, RAPGEF6, RARA, RARG, RARRES2, RARS2, RASA4, RASAL2, RASAL3, RASD1, RASGEF1B, RASGRP4, RASIP1, RASSF1, RASSF2, RASSF4, RASSF5, RBM47, RBP7, RCAN1, RCC2, RCN1, RCN3, RCOR2, REEP3, REG3A, REG3G, RELL1, RELT, RESF1, RETNLB, RFESD, RFTN1, RGCC, RGS12, RGS16, RGS19, RGS2, RGS3, RGS4, RGS5, RHOBTB1, RHOC, RHOG, RHOH, RHOJ, RHOU, RIMBP2, RIMS1, RIN3, RIPK1, RIPK3, RND1, RND3, RNF115, RNF122, RNF125, RNF145, RNF150, RNPEP, RPL12, RPL17, RPL3, RPLP2, RPP38, RPS16, RPS17, RPS23, RPS6KA1, RPS8, RRAD, RTP3, RUNX1, RUNX3, RXFP1, S100A10, S100A11, S100A4, S100A6, S100A9, S1PR1, S1PR2, S1PR3, SACK1C, SAMD9, SAMHD1, SAMSN1, SASH3, SBNO2, SCARB1, SCARF2, SCD, SCN1A, SCN3B, SDC1, SDC4, SEC23B, SEC61A1, SELE, SELL, SEMA3D, SEMA3F, SEMA3G, SEMA4A, SEMA6A, SEMA6B, SEMA6D, SENP8, SEPTIN11, SERINC5, SERP1, SERPINB1, SERPINB2, SERPINB9, SERPINE1, SERPINE2, SERPINF1, SERPING1, SERTAD1, SESN2, SFXN3, SGK1, SGMS2, SH2B2, SH2D3C, SH3D19, SH3PXD2B, SH3RF1, SH3RF3, SHANK3, SHE, SHISA5, SHISAL1, SHROOM4, SIAH2, SIK1, SIPA1, SKAP2, SKIL, SLA, SLAMF7, SLC10A6, SLC11A1, SLC12A2, SLC12A9, SLC15A3, SLC16A3, SLC1A1, SLC1A5, SLC20A1, SLC23A2, SLC25A23, SLC25A24, SLC25A30, SLC26A2, SLC26A5, SLC28A2, SLC2A1, SLC2A3, SLC39A10, SLC39A8, SLC3A2, SLC41A2, SLC44A1, SLC5A3, SLC60A2, SLC71A2, SLC7A1, SLC7A2, SLC7A5, SLCO2A1, SLCO2B1, SLFN12, SLIT3, SLPI, SMAD1, SMCO1, SMOX, SNAI1, SNTB1, SNX18, SOAT1, SOBP, SOCS3, SOD3, SOX12, SOX13, SOX17, SOX18, SOX7, SP1, SP100, SPARCL1, SPCS3, SPHK1, SPI1, SPIRE1, SPN, SPNS2, SPRED1, SPRED3, SPRY2, SPRY4, SPSB1, SPTLC2, SRC, SRGAP2, SRGN, ST8SIA4, STAB1, STARD13, STAT5A, STEAP4, STIM2, STK10, STK17B, STOM, STON1, STX11, STX3, STXBP2, SULF1, SUSD2, SUSD5, SWAP70, SYNE2, SYT14, TAFA2, TAGAP, TAGLN, TAGLN2, TAL1, TAMALIN, TAOK3, TBC1D1, TBC1D10A, TBC1D10C, TBC1D2B, TBC1D9, TBKBP1, TBX2, TBXAS1, TCAF1, TCF7, TCIM, TCP11L2, TEAD4, TEC, TECPR2, TEK, TENT5A, TENT5B, TES, TFPI2, TGFB1, TGFB3, TGIF1, TGM1, THAP2, THBD, THBS1, THBS2, THEMIS2, THNSL1, THRA, THSD1, TIAM1, TIAM2, TIE1, TIFA, TIMP1, TIMP4, TINAGL1, TLE3, TLL1, TLNRD1, TLR1, TLR4, TLR5, TM4SF1, TMBIM1, TMEM100, TMEM140, TMEM154, TMEM196, TMEM204, TMEM39A, TMEM74B, TMEM86A, TMEM88, TMLHE, TMOD3, TMSB10, TNC, TNFAIP3, TNFAIP6, TNFAIP8, TNFRSF10A, TNFRSF11A, TNFRSF12A, TNFRSF1A, TNFRSF1B, TNFRSF21, TNFSF12, TNS3, TP53I11, TPBG, TPM2, TPM3, TPM4, TRABD2B, TREM1, TREML2, TRIB1, TRIB3, TRIM35, TRIM68, TRIOBP, TRPM2, TRPS1, TRPV2, TRPV4, TSC22D1, TSC22D2, TSHZ2, TSPAN14, TSPAN4, TSPAN5, TSPAN7, TTC28, TTC7A, TTC9, TTLL7, TTYH2, TUBA1C, TUBB6, TUBG2, TUT1, TXNRD1, UAP1, UBASH3B, UCK2, UGCG, UGDH, UNC5B, UNC93B1, UPP1, USHBP1, USP40, USP46, UTP25, VASH2, VASP, VAT1, VAV1, VCAM1, VCAN, VIM, VSIR, VTN, VWA1, VWA5A, VWF, WDR43, WDR46, WHAMM, WIPF1, WT1, WWTR1, XDH, XIRP1, XPO6, XYLT1, YARS1, ZBTB16, ZBTB2, ZC3H12A, ZC3HAV1, ZCCHC24, ZCCHC3, ZFAND2A, ZFP36, ZFP36L1, ZFP36L2, ZMYM6, ZNF143, ZNF329, ZNF366, ZNF443, ZNF445, ZNF606, ZNF608, ZNF697, ZNF799, ZNF846, ZSWIM6, ZYX

Column: JAH3-13-e032577-s003.xlsx-Annotation-Gene_Symbol
Genes (1751): AACS, AARS1, AASS, AATF, ABCA2, ABCB1, ABCD2, ABHD8, ABL2, ABTB2, ACACB, ACER2, ACKR1, ACKR2, ACKR3, ACOD1, ACSL4, ACSS1, ACSS3, ACTG1, ACTN1, ACVR1B, ADAM12, ADAM8, ADAM9, ADAMTS1, ADAMTS17, ADAMTS2, ADAMTS3, ADAMTS4, ADAMTS9, ADAMTSL2, ADAP1, ADAP2, ADCY7, ADCY9, ADCYAP1R1, ADGB, ADGRG3, ADGRG5, ADH6, ADRA1B, ADSS2, AEBP1, AEN, AFF3, AGO2, AGPAT2, AGPAT4, AGR2, AHCY, AIF1, AIF1L, AIG1, AIM2, AIMP2, AK6, AKAP12, AKAP6, AKR1C3, AKR7A2, ALAS1, ALCAM, ALDH1A1, ALDH5A1, ALDH6A1, ALDOA, ALKBH2, ALOX15, ALOX5AP, ALOXE3, ALPL, AMIGO3, AMPH, ANGPT2, ANGPTL4, ANKRD34A, ANPEP, ANTXR1, ANXA2, AOAH, AOX1, AP3S1, APBB1, APBB1IP, APC2, APLNR, APOBEC1, APOL1, APOLD1, AQP9, AR, ARAP2, AREG, ARFGEF3, ARG1, ARHGAP15, ARHGAP18, ARHGAP19, ARHGAP22, ARHGAP44, ARHGAP45, ARHGAP9, ARHGEF10, ARHGEF10L, ARHGEF16, ARHGEF37, ARHGEF40, ARID5A, ARID5B, ARMCX6, ARRDC3, ARSB, ARVCF, ASAH2, ASAP3, ASB15, ASIC4, ASL, ASNS, ASPNAT, ATAD3A, ATF3, ATF4, ATF6, ATOSB, ATP10A, ATP13A3, ATP1A2, ATP1A3, ATP1B1, ATP1B2, ATP2A3, ATP2B4, ATP6V0A1, ATP6V0C, ATP6V0E2, ATP8B1, ATP8B4, AVIL, AVPR1A, AZIN2, B3GNT7, B3GNT8, B4GALT2, B4GALT3, B4GALT5, BACH1, BAG3, BASP1, BATF3, BAZ1A, BBS10, BCAM, BCAT1, BCKDHB, BCL11A, BCL2A1, BCL3, BCL6, BEAN1, BFSP1, BHLHE22, BHLHE41, BID, BIN2, BIRC3, BIVM, BKGD, BLTP3B, BMAL1, BMP4, BOP1, BPHL, BTG1, BTG2, BUD23, BYSL, C11orf96, C1QTNF7, C1RL, C3, C3AR1, C5AR2, C6orf132, CACNB2, CADM4, CALR, CAPN6, CARD11, CARD19, CARMIL2, CARS1, CASP2, CASS4, CAVIN2, CBLB, CBR3, CBR4, CBX2, CBX8, CC2D2A, CCDC134, CCDC141, CCDC191, CCDC3, CCDC34, CCDC6, CCDC77, CCDC80, CCDC85C, CCDC86, CCDC88B, CCDC92, CCL11, CCL13, CCL15, CCL17, CCL2, CCL24, CCL3L3, CCL4, CCN1, CCN2, CCNL1, CCR1, CCR5, CCR7, CD101, CD14, CD180, CD2, CD200R1, CD22, CD226, CD28, CD300A, CD300C, CD300LB, CD300LD, CD300LF, CD33, CD34, CD37, CD44, CD53, CD55, CD6, CD63, CD68, CD69, CD74, CD79A, CD79B, CD80, CD82, CD83, CD84, CD86, CDC42EP1, CDCA7, CDH1, CDIN1, CDKN1A, CDO1, CDR2, CEACAM4, CEBPB, CEBPD, CEBPZ, CEMIP2, CEP15, CEP43, CEP70, CERKL, CERS6, CFAP410, CFD, CFP, CH25H, CHAC1, CHAF1B, CHEK1, CHI3L1, CHIC2, CHIT1, CHKA, CHL1, CHP2, CHRNB1, CHST11, CHST7, CIDEA, CIITA, CISH, CITED2, CLEC10A, CLEC12A, CLEC1B, CLEC3B, CLEC4A, CLEC4D, CLEC4E, CLEC5A, CLEC7A, CLIC1, CLIP2, CLMN, CLYBL, CMKLR1, CMPK2, CNDP2, CNKSR3, CNNM3, CNP, CNTLN, COL12A1, COL14A1, COL24A1, COL25A1, COL5A3, COL7A1, COLEC12, COLGALT2, COQ10B, COQ8B, CORO1A, COTL1, COX4I2, COXFA4L2, CPA3, CPEB2, CPNE8, CRABP2, CREB3L1, CRELD2, CREM, CRLF2, CROT, CRY1, CRYL1, CSF1, CSF1R, CSF2, CSF2RA, CSF2RB, CSF3, CSF3R, CSPG4, CSRNP1, CSRP2, CST7, CTPS1, CTSB, CTSC, CTSE, CTSO, CTSS, CTSZ, CTU2, CWC25, CX3CR1, CXCL1, CXCL10, CXCL2, CXCL3, CXCL6, CXCR2, CXXC4, CYB5R1, CYB5R2, CYB5R3, CYB5R5, CYP27A1, CYP27B1, CYP2J2, CYP4F2, CYRIB, CYSTM1, CYTH4, CYTIP, CYYR1, D2HGDH, DAPP1, DBP, DDAH1, DDX21, DDX31, DDX39A, DENND2B, DERL3, DGAT2, DGKB, DGKE, DGKG, DGLUCY, DHCR24, DHCR7, DHRS3, DHRS9, DHX58, DIAPH1, DIPK2B, DMRTA1, DMTN, DNAH17, DNAJC28, DNAJC3, DNASE2, DNHD1, DOC2B, DOCK8, DOK2, DOK3, DOK4, DOT1L, DPH5, DPP4, DPP9, DPYSL3, DSC1, DSG2, DSG3, DUSP19, DUSP2, DUSP5, DYNC2I2, DYNC2LI1, DZIP1, EAF1, EBF2, EBI3, EBNA1BP2, ECEL1, ECI1, ECM2, ECRG4, EDN1, EDRF1, EEF1AKMT4, EEF1E1, EEF2K, EFHC1, EFHD1, EFHD2, EFNA5, EFNB3, EGFLAM, EGR1, EGR2, EGR3, EIF1AX, EIF2B3, EIF2S1, EIF2S2, EIF4A1, EIF4EBP1, EIF6, ELFN1, ELL2, EMB, EMID1, EMILIN2, EMP1, EMP2, EMP3, ENC1, ENO1, ENO2, ENPEP, ENPP1, ENPP3, ENPP5, EPHA1, EPHA2, EPHB1, EPHX1, EPM2A, EPOP, EPRS1, EPSTI1, ERCC1, EREG, ERG28, ERN1, ERRFI1, ERVW-1, ETF1, ETS2, ETV1, EVA1C, EVC, EVI2A, EVI2B, EXO5, EXOC3L4, EZR, F10, F2RL1, F2RL2, F3, F5, FADS1, FADS2, FAHD2A, FAM110A, FAM110D, FAM111A, FAM124A, FAM149A, FAM167A, FAM171A2, FAM171B, FAM184A, FAM184B, FAS, FASTKD4, FBL, FBLIM1, FBLN2, FBXO32, FCER1G, FCGR1A, FCGR2A, FCGR2B, FCHO1, FCN1, FERMT3, FFAR2, FGD2, FGD3, FGF19, FGFR2, FGFR3, FGL2, FGR, FHOD3, FIGNL1, FILIP1, FJX1, FKBP5, FKBP7, FMNL1, FMO1, FMO4, FN1, FOSL1, FOSL2, FOXF1, FOXP4, FPGS, FREM1, FREM2, FRK, FRMD4A, FRMD4B, FSD2, FSIP1, FST, FSTL3, FTH1, FTL, FTSJ3, FUNDC1, FUOM, FXYD2, FXYD5, FXYD6, FYB1, FZD6, G0S2, GAD1, GAD2, GADD45A, GADD45B, GADD45G, GALM, GALNT16, GALNT3, GAPDH, GAR1, GAS7, GBP1, GBP4, GBP5, GBP6, GCLC, GCNT4, GDF15, GEM, GFAP, GGN, GHDC, GIMAP1, GIMAP7, GINS2, GIPC2, GJA1, GJB2, GJC2, GLDN, GLIPR1, GLIPR2, GLIS3, GLRX, GLS, GLUL, GMFG, GMIP, GNA15, GNAT1, GNAT2, GNL2, GNL3, GP1BA, GPAT3, GPATCH4, GPM6A, GPNMB, GPR132, GPR157, GPR171, GPR176, GPR183, GPR35, GPR65, GPR85, GPRC5A, GPRC5C, GPRIN3, GPSM3, GPX1, GRAP, GRAP2, GRHL1, GRIK4, GRIN3B, GRK3, GSTM1, GSTT1, GTPBP4, GUCY1A1, GUCY1B1, GULP1, GXYLT2, GZMB, H1-10, HADH, HAMP, HAP1, HAS1, HAS2, HAVCR2, HBA1, HBB, HBEGF, HCAR2, HCK, HCLS1, HCN4, HEATR1, HEATR3, HEBP1, HELLS, HEPH, HERC6, HEY1, HEYL, HFE, HGH1, HIF1A, HIF3A, HILPDA, HIVEP2, HIVEP3, HK2, HK3, HLA-B, HLA-DMA, HLA-DMB, HLA-DQA1, HLA-DQB1, HLA-DRA, HLA-DRB1, HLA-DRB5, HLA-E, HLA-G, HLF, HMGA1, HMGCS2, HMOX1, HNRNPA1, HOPX, HOXB7, HP, HS3ST3B1, HSD17B7, HSP90AA1, HSP90B1, HSPA1L, HSPA2, HSPA5, HSPA8, HSPA9, HSPB1, HSPD1, HSPE1, HSPH1, HTR7, HYOU1, IBSP, ICA1, ICAM1, ICOSLG, ID2, IDH1, IDI1, IER3, IFI35, IFI44, IFI44L, IFIT1, IFIT2, IFNLR1, IFRD1, IFT122, IFT46, IFT56, IFT81, IFTAP, IGDCC4, IGSF6, IKBKE, IKZF1, IKZF3, IKZF4, IL10, IL10RA, IL16, IL17RA, IL17RD, IL18, IL18RAP, IL1A, IL1B, IL1R2, IL1RAP, IL1RN, IL21R, IL23A, IL3RA, IL4R, IL6, IL6R, IL6ST, IL7R, INHBA, INHBB, INKA1, INKA2, INPP5J, IPO4, IPO5, IQSEC3, IRAK2, IRF4, IRF5, IRF6, IRF8, IRGC, IRGM, IRS2, ISLR, ISOC2, ITGA2B, ITGA4, ITGA6, ITGAL, ITGAM, ITGAX, ITGB2, ITGB3, ITGB7, ITIH3, ITK, ITM2A, ITPKC, ITPRIP, ITPRIPL1, JADE1, JAK2, JAML, JCHAIN, JUP, KANK2, KAZALD1, KBTBD3, KBTBD8, KCNA3, KCNAB2, KCNK13, KCNMB2, KCNMB4, KCNN3, KCNQ1, KCNT2, KDM6B, KHDRBS3, KIAA1671, KIAA1755, KIF21B, KIF26A, KIF26B, KIT, KLC3, KLF12, KLF5, KLHL23, KLHL27, KLHL38, KLK10, KLK12, KLK14, KLRB1, KLRK1, KRABD3, KRT15, KRT75, KYAT3, LAMA3, LAMC3, LAPTM5, LARP1, LAT2, LAX1, LAYN, LBH, LCA5, LCAT, LCK, LCP1, LCP2, LDAF1, LDHA, LDHD, LEF1, LEPROT, LGALS3, LGALS9, LGMN, LIF, LILRA5, LILRA6, LILRB3, LILRB4, LITAF, LONRF3, LPXN, LRG1, LRP1, LRP12, LRP8, LRRC20, LRRC25, LRRC3B, LRRC4B, LRRC59, LSP1, LST1, LTB, LUM, LURAP1, LURAP1L, LY6E, LY6H, LY75, LY86, LY9, LYNX1, LYZ, LZTS1, MAFB, MAFF, MAGED2, MAK16, MAL, MAMSTR, MANSC1, MAOB, MAP2K3, MAP2K6, MAP3K6, MAP3K7CL, MAP3K8, MAP3K9, MAP4K1, MAP4K2, MAP6, MAPKAPK3, MAPT, MARCHF1, MARCHF3, MARS1, MASP1, MAT2A, MATK, MAX, MBL2, MBOAT1, MBOAT7, MBP, MCEE, MCEMP1, MCL1, MCM2, MCTP2, MCUB, MDM2, MDN1, MEFV, MEGF6, MEIS1, MEST, MET, METRNL, METTL1, MEX3B, MFAP4, MFSD2A, MGAM2, MGMT, MGST3, MIDN, MIER2, MISO1, MLLT3, MMP11, MMP12, MMP15, MMP19, MMP25, MMP28, MMP3, MMP8, MMP9, MNDA, MOB3A, MOCOS, MPEG1, MPHOSPH10, MPIG6B, MRC1, MRGPRF, MROH2A, MRTO4, MS4A2, MS4A6A, MSR1, MSRB2, MT2A, MTCL1, MTHFD1L, MTHFD2, MTSS2, MTUS2, MX1, MXD1, MXRA8, MYC, MYCN, MYD88, MYH7, MYH7B, MYLK, MYO19, MYO1F, MYO1G, MYOZ3, MYRFL, NAB2, NABP1, NADSYN1, NAGLU, NAGPA, NAP1L5, NAPSA, NARS1, NAV3, NAXE, NCALD, NCAPD3, NCF1, NCF2, NCF4, NCKAP1L, NCOA7, NDRG1, NDRG4, NDUFA10, NDUFAF4, NECAB3, NEK6, NET1, NEU1, NEURL1B, NFAM1, NFATC2, NFE2, NFE2L2, NFIL3, NFKBIA, NFKBIB, NFKBID, NFKBIZ, NGF, NGFR, NHP2, NIFK, NINJ1, NIP7, NIPA2, NIPSNAP1, NKAIN4, NLE1, NLRC4, NLRP3, NOA1, NOC2L, NOCT, NOD2, NOL8, NOLC1, NOP14, NOP2, NOP56, NOP58, NOPCHAP1, NOS2, NOTCH2, NPM1, NPM3, NPNT, NPY, NR1D1, NR3C2, NR4A1, NR4A2, NR4A3, NR5A2, NR6A1, NREP, NRG1, NRIP2, NRIP3, NRK, NRXN2, NSUN2, NT5C1A, NT5DC3, NTF3, NTHL1, NTPCR, NUAK2, NUCLEOLIN, NUDT12, NUDT14, NUDT18, NUFIP1, NUP153, NXPE1, NXPE2, OAF, OAS1, OAS2, OAS3, OASL, OBSL1, OGFOD1, OLFML1, OLFML3, OLR1, ORAI1, ORAI2, ORC2, OSCAR, OSCP1, OSGIN1, OSM, OSMR, OTULINL, P2RX4, P2RX7, P2RY10, P2RY13, P2RY14, P2RY2, P2RY6, P4HA1, PABPC1, PAK1, PAK1IP1, PALM, PANX1, PAPLN, PAQR6, PARVG, PAWR, PBLD, PBX1, PCDH12, PCDH17, PCDHB2, PCDHB3, PCDHB4, PCSK1, PCYOX1L, PDCD1LG2, PDE1C, PDE4B, PDE4C, PDE8B, PDGFA, PDGFRL, PDK2, PDK4, PDLIM1, PDPN, PDSS1, PEG10, PEG3, PF4, PFKFB4, PFKM, PGAM5, PGAP4, PGAP6, PGF, PGLYRP1, PGS1, PHLDA1, PHYHD1, PI4K2B, PIANP, PIK3AP1, PIK3C2B, PIK3CD, PIK3R5, PILRB, PIM1, PIM3, PIRT, PKIB, PKM, PKP4, PLA1A, PLA2G2A, PLA2G4A, PLA2G7, PLAAT3, PLAC8, PLAGL1, PLAU, PLAUR, PLD4, PLEC, PLEK, PLEKHA7, PLEKHG6, PLEKHO2, PLET1, PLGRKT, PLIN2, PLK3, PLOD2, PLXNA2, PLXNB1, PLXND1, PM20D1, PMAIP1, PMEPA1, PMF1, PNKD, PNO1, POLA1, POLE, POLR1E, POLR1F, POLR1G, POLR3G, POMK, POP1, POSTN, PPAN, PPARGC1B, PPAT, PPP1R13L, PPP1R14A, PPP1R2, PPP1R9A, PPRC1, PRDM16, PRDX5, PRELP, PRG4, PRKCD, PRKCQ, PRMT3, PRND, PROCR, PROK2, PRPH, PRR15, PRRG4, PRRT4, PRSS8, PSAT1, PSD4, PSMB9, PSMC3IP, PSPH, PSTPIP1, PSTPIP2, PTAFR, PTGER2, PTGIR, PTGS2, PTK2B, PTP4A1, PTP4A3, PTPDC1, PTPN1, PTPN12, PTPN2, PTPN6, PTPN7, PTPRC, PTPRE, PTPRJ, PTPRN, PTPRO, PTRH1, PTX3, PUM3, PUS1, PUS7, PWP2, PWWP2B, PYGL, QTRT1, QTRT2, RAB11FIP1, RAB20, RAB32, RAB3A, RAB3D, RAB44, RAB7B, RABGEF1, RAC2, RAI14, RALGAPA2, RAN, RAPGEF4, RARA, RARB, RASAL3, RASD1, RASGEF1B, RASGRP1, RASGRP4, RASL12, RASSF1, RASSF10, RASSF5, RBBP9, RBL2, RBM24, RBM47, RCN3, RDH10, RDH12, REEP2, REG1A, REG3A, REG3G, REL, RELL1, RELN, RERGL, RETNLB, RFC2, RFC3, RFESD, RFK, RFX8, RGS1, RGS14, RGS16, RGS18, RGS19, RGS2, RGS4, RGSL1, RHBG, RHOBTB1, RHOBTB3, RHOF, RHOH, RIGI, RIMBP2, RIOK3, RIOX2, RIPK3, RIPOR2, RIPPLY3, RLIG1, RMI2, RMP64, RNASE3, RND1, RND3, RNF149, RNF157, RNF19B, RNF213, RP1L1, RPF2, RPL10A, RPL12, RPL13, RPL17, RPL7A, RPP38, RPS12, RPS14, RPS19, RPS2, RPS21, RPS4X, RPS6KA1, RPS6KB2, RRM2B, RRP12, RRP9, RRS1, RSAD2, RSL24D1, RSPO4, RTL6, RTN1, RTN4RL1, RTP4, RUFY4, RUNX1, RUNX1T1, RUNX2, RUNX3, S100A1, S100A4, S100A6, S100A8, S100A9, S1PR4, SAMD10, SAMD11, SAMD5, SAMHD1, SAMSN1, SARM1, SASH3, SBNO2, SCD, SCIMP, SCN3B, SCNN1A, SCRN1, SCUBE1, SDAD1, SDC1, SDC4, SDCBP2, SDF2L1, SEC22C, SEC23B, SEC24A, SECTM1, SELE, SELENOP, SELL, SELP, SELPLG, SEMA3A, SEMA3C, SEMA3F, SEMA4A, SEMA6B, SEMA6D, SEMA7A, SEPTIN4, SEPTIN5, SERPINB1, SERPINB10, SERPINB2, SERPINE1, SERPINF1, SERTAD1, SESN2, SEZ6L, SFMBT2, SGMS2, SGPL1, SH2B2, SH2D5, SH3BP1, SH3BP2, SH3GLB2, SH3PXD2B, SH3TC2, SHB, SHMT1, SHROOM3, SIAH2, SIGLEC1, SIGLEC9, SIK1, SIRPA, SKA2, SKIDA1, SLA, SLAMF7, SLAMF8, SLAMF9, SLC11A1, SLC16A14, SLC16A3, SLC16A6, SLC18A1, SLC1A1, SLC1A4, SLC1A5, SLC20A1, SLC25A10, SLC25A22, SLC25A23, SLC25A25, SLC25A35, SLC25A37, SLC25A38, SLC25A5, SLC26A9, SLC29A2, SLC2A1, SLC2A10, SLC2A4, SLC35F1, SLC37A2, SLC38A1, SLC38A2, SLC39A14, SLC39A6, SLC3A2, SLC41A2, SLC43A2, SLC46A3, SLC4A7, SLC52A3, SLC5A3, SLC6A15, SLC7A1, SLC7A11, SLC7A2, SLC7A5, SLC7A6, SLC7A8, SLC7A9, SLC9A9, SLCO2A1, SLFN11, SLFN12, SLPI, SMAD9, SMAP2, SMPDL3A, SMYD4, SMYD5, SNAI1, SNAI2, SNCAIP, SNTB1, SNX18, SNX20, SNX5, SOAT1, SOCS1, SOCS3, SOCS5, SOD2, SOD3, SORL1, SOX10, SOX12, SOX4, SOX6, SP1, SPATA6, SPHK1, SPI1, SPIRE1, SPN, SPOCK2, SPP1, SPRED3, SPRN, SPRR1A, SPRY2, SPRY4, SPSB1, SPTSSA, SRM, SRSF2, SSPN, SSUH2, ST6GALNAC3, STARD10, STARD8, STAT3, STK17B, STMN1, STRIP2, STX11, STXBP2, STXBP4, STXBP6, SUSD2, SUSD3, SUSD4, SUSD6, SV2A, SYK, SYN3, SYNDIG1, SYNE3, SYT11, TAF1C, TAF1D, TAF4B, TAGAP, TAGLN3, TALDO1, TARS1, TBC1D10C, TBC1D31, TBX18, TBX2, TBXA2R, TBXAS1, TCF15, TCF7, TDRD5, TEAD2, TEAD4, TECR, TEF, TENT5A, TES, TET1, TF, TFAP4, TFCP2L1, TFEC, TFPI2, TFRC, TGFA, TGFB2, TGFBI, TGIF1, TGM1, THBS1, THEMIS2, THG1L, THNSL2, THOP1, THRA, THSD1, THSD7A, TIAM1, TIFA, TIFAB, TIMELESS, TIMM8A, TIMM9, TIMP1, TINAGL1, TIPARP, TIPE2, TKFC, TLL1, TLR1, TLR2, TLR3, TLR5, TLX1, TM4SF19, TMA16, TMEM108, TMEM120A, TMEM126B, TMEM14A, TMEM150B, TMEM150C, TMEM156, TMEM176B, TMEM182, TMEM204, TMEM218, TMEM229B, TMEM39A, TMEM63C, TMEM86A, TMEM98, TMOD2, TMT1A, TMTC4, TNC, TNF, TNFAIP3, TNFAIP6, TNFRSF10A, TNFRSF11A, TNFRSF12A, TNFRSF14, TNFRSF1A, TNFRSF1B, TNFRSF21, TNFRSF25, TNFSF10, TNFSF18, TNFSF9, TNIP2, TPD52, TPK1, TPPP, TPSAB1, TRAF3IP3, TRAPPC12, TREM1, TREML2, TRERF1, TRIB1, TRIB3, TRIL, TRIM16, TRIM21, TRMT6, TRMT61A, TRPC3, TRPC4, TRPM2, TRPV2, TRPV4, TSKU, TSPAN13, TSPAN18, TSPAN8, TSPO, TSPYL4, TSR1, TSTD1, TTC7A, TUBA1C, TUBB1, TUBB3, TUBB6, TUBG2, TULP2, TXNRD1, TYROBP, UAP1, UBA7, UBASH3B, UBE2L6, UCK2, UGCG, UGDH, UGT1A5, UPP1, URB1, USP15, USP18, USP38, UTP14A, UTP15, UTP20, VASH1, VASN, VAV1, VCAM1, VCAN, VDR, VEGFA, VEGFC, VGLL3, VSTM1, VWA1, WDFY4, WDR12, WDR3, WDR4, WDR43, WDR46, WDR77, WIPF3, WSCD1, XAF1, XBP1, XIRP1, YARS1, YRDC, ZBP1, ZBTB37, ZBTB8A, ZC3H12A, ZC3H12D, ZCWPW1, ZDHHC1, ZDHHC13, ZDHHC15, ZEB2, ZFAND2A, ZFP2, ZFP30, ZFP36, ZFP41, ZFP82, ZFP90, ZMAT1, ZMYND15, ZNF133, ZNF202, ZNF395, ZNF593, ZNF606, ZNF697, ZNF704, ZNF705A, ZNF799, ZNF879, ZNFX1, ZRANB3, ZSCAN2, ZSWIM4
